Paper: PMC11511149
Gene lists read by software from the paper's tables and supplementary files (Rummagene). Names were converted to human gene symbols, whatever the organism studied; row order is not kept.

Column: toxics-12-00745.nxml-Table_1-Gene_Symbol
Genes (20): XBP1 HCN1 RSRP1 FABP2 RFWD3 NDUFS3 NEFM TUBA1A TUBB2A ATP1A3 EEF1A2 HMGN2 STMN2 PINK1 CALY TTLL1 ISG15 HSP90AA1 OGA GAPDHS
